Source: Rummagene, which extracts columns of genes from supplementary tables. Genes are given as human symbols even where the study used another organism, and not in the table's order.

Genes (6): C7, C5, C3, C4A, C2, C6
Column: 10-1055-s-0040-1703962.nxml--Level
Caption: CSA, and PTR from C2 to C7 in all 100 subjects are shown in **Table 2**  Mean ± SD and range values for spinal canal dimensions (SCD, TCD, CSA, and PTR) in all subjects and their male and female distributionC2C3C4C5C6C7

Paper: PMC7195959
